Paper: PMC4314410
Source: Rummagene, which extracts columns of genes from supplementary tables. Genes are given as human symbols even where the study used another organism, and not in the table's order.

Column: ijmm-35-03-0645.nxml--Unnamed_0
Caption: CD15 and CD33, as well as the stem cell marker, CD34, were then analysed (**Table III**)  Correlations between the expression of different connexions and molecular differentiation markers in primary human AML cellsCD11cCD13CD14CD15CD33CD34
Genes (5): ANPEP, CD14, CD33, CD34, FUT4
